Paper: PMC9238359
Gene lists read by software from the paper's tables and supplementary files (Rummagene). Names were converted to human gene symbols, whatever the organism studied; row order is not kept.

Column: fendo-13-915509.nxml--Protein
Caption: exocytosis (109, 110). The role of phosphorylation in SNARE complex formation is summarized in **Table 1**  The phosphorylation of SNAREs and SNARE regulators and their effects on vesicle exocytosisSTX4SNAP23VAMP2Munc18cDOC2BTomosynSynip
Genes (5): VAMP2, STX4, SNAP23, STXBP4, DOC2B
